Source: Rummagene, which extracts columns of genes from supplementary tables. Genes are given as human symbols even where the study used another organism, and not in the table's order.

Genes (47): ACP1 AP2A2 ATP11B CD55 CFL2 CYP20A1 DAB2IP DISC1 EEF1AKMT2 EGR3 EIF2S2 EPAS1 FYRD1 GNAS KDSR KLF6 LIPG MLH3 MTDH MXRA7 NDRG3 NDUFA5 NIPA1 PFKFB2 PHF13 PIGX PRKCI PRPF4 PSMD12 PTER RAC1 RCOR1 RFK RNF11 RUNDC1 SERBP1 SLC23A2 SLC31A1 STYX TET2 TFB2M THEM4 TIPRL TM7SF3 TOP3A UBE2N VTA1
Column: PHY2-4-e12661.nxml--mRNA
Caption: a control miRNA, followed by microarray transcriptome analysis. This analysis revealed significant alterations in **4**  Predicted target mRNAs of miR‐576‐5p suppressed by miR‐576‐5p mimic transfection into IHHPTERSERBP1RNF11PHF13TOP3AAP2A2CFL2TM7SF3KLF6PRPF4GNASKDSRATP11BRFKTFB2MLIPGEIF2S2STYXPIGXRAC1DISC1NIPA1UBE2NPSMD12THEM4NDUFA5TET2EPAS1MXRA7TIPRLMTDHPFKFB2RCOR1NDRG3RUNDC1VTA1CD55CYP20A1ACP1DAB2IPSLC31A1MLH3TBRG1SLC23A2EGR3PRKCIMETTL10

Paper: PMC4760405
